Paper: PMC12283675
Source: Rummagene, which extracts columns of genes from supplementary tables. Genes are given as human symbols even where the study used another organism, and not in the table's order.

Column: fimmu-16-1538641.nxml-Table_2-Gene
Genes (14): AREG, RASGEF1B, PTPN7, DAPK1, GLUL, TMOD1, FDX1, TPSD1, LIF, CD82, TBC1D14, SLC18A2, HS3ST1, LAT
